Paper: PMC8684646 (part 4 of 11)
Source: Rummagene, which extracts columns of genes from supplementary tables. Genes are given as human symbols even where the study used another organism, and not in the table's order.

Column: 13099_2021_474_MOESM5_ESM.xlsx-G_Alloprevotella_RNT-ens_gene_id; 13099_2021_474_MOESM5_ESM.xlsx-G_Alloprevotella_RNT-mol_name
Caption: The integral fine mapping results are shown in Additional file **5**  Additional file 5: Table S5. Fine mapping results for gut microbiota in sigmoid colon
Genes (71): COL4A2, NDUFAF8, ERAP1, RNF213, SLC26A11, RABAC1, SPON1, DDX59, MRPL42, CARS2, SGCD, ZNF619, SHISA4, IL17RA, XRN2, RALB, ARMC1, CCDC91, CAMSAP2, ASCL5, PCDH18, MROH7, STEAP3, MRNIP, GABRB3, LRPPRC, ADAM19, HAAO, LNPEP, EPB41L3, ENGASE, SLC38A10, DYNC2LI1, CANX, CARD14, CAST, USP36, PSMA1, NPAP1, SMCO2, TIMM17A, ETHE1, LAMA1, ZNF575, KCNH4, TRIM7, TBC1D9B, RAB5C, KRT24, ERAP2, CTNNB1, RAB20, USP24, CCDC40, ENTPD3, PLEKHH2, BTNL8, GAA, ADRA1D, TMEM230, EXOSC5, RNF144A, SEMA5A, C1QTNF1, CCDC93, NIPAL4, VPS50, EPB41L5, CDK6, VXN, ADHFE1

Column: 13099_2021_474_MOESM5_ESM.xlsx-G_Anaerostipes_RNT-ens_gene_id
Caption: The integral fine mapping results are shown in Additional file **5**  Additional file 5: Table S5. Fine mapping results for gut microbiota in sigmoid colon
Genes (45): BTBD2, LDAF1, GLMP, AP3D1, ENTREP3, SMIM1, MAD1L1, IL6R, CEP104, ITGB5, CEP68, ERI2, TRMT44, AMH, USP35, MRS2, WRAP73, SEMA4A, BGLAP, RIT1, SLC1A4, KALRN, MMEL1, SORCS2, INTS1, ZNF236, TMEM184A, ACSM1, ACSM5, FAAP20, LSM7, CCT3, GRPEL1, PEX10, MORN1, THBS3, PAQR6, NADK, DFFB, SLC35E2B, GPR146, ACSM3, MRM2, ZNF554, CRYM

Column: 13099_2021_474_MOESM5_ESM.xlsx-G_Anaerostipes_RNT-mol_name
Caption: The integral fine mapping results are shown in Additional file **5**  Additional file 5: Table S5. Fine mapping results for gut microbiota in sigmoid colon
Genes (46): ERI2, WRAP73, ACSM1, USP35, NADK, ZNF554, DFFB, AMH, NPIPB3, TMEM184A, ACSM5, SEMA4A, THBS3, ZNF236, MORN1, BGLAP, MRS2, MAD1L1, RIT1, LDAF1, CCT3, PEX10, TRMT44, MRM2, IL6R, LSM7, CRYM, CEP104, GRPEL1, SORCS2, ACSM3, SLC35E2B, FAAP20, CEP68, MMEL1, ENTREP3, GPR146, AP3D1, PAQR6, GLMP, INTS1, SMIM1, SLC1A4, KALRN, BTBD2, ITGB5

Column: 13099_2021_474_MOESM5_ESM.xlsx-G_Bacteroidales_RNT-ens_gene_id
Caption: The integral fine mapping results are shown in Additional file **5**  Additional file 5: Table S5. Fine mapping results for gut microbiota in sigmoid colon
Genes (170): SLC6A2, GFRA2, NUP85, SNAPC3, MERTK, IFT140, GGH, SIGLEC14, ANKRD9, FAHD1, ZNF468, NUP62, ZFYVE21, TDRD9, ASPG, IRF3, SEMA3D, GAA, FCGRT, ECHS1, FREM1, GLIPR1L2, FAM193B, CFAP91, ACAP3, FBF1, USP36, ZNF880, PRR7, AGRN, TULP2, NDUFAF8, C1orf159, ZDHHC21, UBE2I, TPSG1, AKTIP, TIMMDC1, RABGEF1, CER1, PRR12, HAGH, TELO2, CES1, INTS11, RPS11, TPSD1, MRI1, PERM1, P2RX4, RPL18, MEIOB, LLGL2, SEMA3A, ZNF649, SIVA1, ALDH16A1, CENPN, PDLIM7, TEN1, PAOX, SAMD12, GLIPR1, ZNF528, TSEN54, ZNF600, TMEM204, TRIM65, BRME1, SCNN1D, MAMSTR, RRN3, ADGRL2, NPIPA1, PTOV1, KRR1, TECR, MED25, ZNF333, TMED9, MTG1, ZNF454, NPIPA5, ENGASE, RASIP1, ZNF83, C12orf43, PDXDC1, CSGALNACT1, ZNF175, GRIN2C, CRMP1, SLC26A11, GPR156, FASTKD4, ATAD3B, TYW1, C1QTNF1, RPL13A, PRKAB1, ZNF534, MX1, ZNF577, ACADS, PPP1R13B, SPTSSB, DKKL1, TMEM132B, FUOM, TRPM4, CCDC40, MYO15B, DHDH, EVPL, LRRC27, CCDC171, SIGLEC12, RFLNA, B3GALT5, XRCC3, POLR1B, CDK3, SIGLEC16, CAPS2, POGLUT1, RBL2, CCDC154, POP5, TPST1, POLI, COX17, HPD, CEP170B, GCSH, ANKRD65, BTNL8, NOMO3, ZNF841, CHCHD5, TSKS, HSD17B14, UTP23, PRPSAP1, PKD1L2, SLC35E2B, NADK, DMTN, CCNL2, HID1, FBXW8, COQ5, CPT1C, RGPD8, CRCP, TRIM7, SLC30A8, ZC3H8, FLYWCH1, CARD14, RNF213, CMIP, WDR7, SLC38A10, CFAP251, OMA1, MRPS7, GATC, PRDM15, SPPL3, IZUMO1

Column: 13099_2021_474_MOESM5_ESM.xlsx-G_Bacteroidales_RNT-mol_name
Caption: The integral fine mapping results are shown in Additional file **5**  Additional file 5: Table S5. Fine mapping results for gut microbiota in sigmoid colon
Genes (171): NOMO3, TMEM132B, MTG1, TMED9, CES1, MAMSTR, ZNF649, ZNF83, CCDC171, FLYWCH1, LRRC27, FREM1, SCNN1D, RPS11, RRN3, PRR7, RABGEF1, UTP23, TULP2, ADGRL2, SEMA3A, CPT1C, CFAP91, SEMA3D, OMA1, MRPS7, ZNF577, CCNL2, MX1, LLGL2, TIMMDC1, GLIPR1L2, POGLUT1, FBXW8, ECHS1, CHCHD5, PRPSAP1, RGPD8, B3GALT5, SPPL3, TDRD9, BTNL8, SLC35E2B, RASIP1, ZNF534, FAHD1, POLR1B, SIGLEC5, CRMP1, TYW1, TSEN54, RBL2, NADK, FUOM, IZUMO1, ZFYVE21, UBE2I, HPD, ALDH16A1, GLIPR1, POLI, PTOV1, CENPN, MERTK, HSD17B14, TPSG1, NPIPA1, KRR1, USP36, TRIM65, HAGH, AGRN, NPIPA5, SLC30A8, ZNF454, SIGLEC12, GRIN2C, PRKAB1, COQ5, TPSD1, RPL13A, CARD14, GAA, CSGALNACT1, CAPS2, ZC3H8, PAOX, C12orf43, INTS11, PKD1L2, TMEM204, CEP170B, ZNF333, ATAD3B, PPP1R13B, DHDH, SAMD12, PRR12, XRCC3, ZNF880, FCGRT, DMTN, EVPL, MRI1, GFRA2, ENGASE, ZNF528, ZNF175, NUP85, SLC38A10, DKKL1, GPR156, GCSH, ANKRD9, FAM193B, P2RX4, NUP62, MEIOB, CER1, FBF1, SIVA1, TSKS, ZNF600, PDXDC1, SPTSSB, ACADS, TRPM4, TPST1, AKTIP, BRME1, SLC26A11, FASTKD4, TRIM7, ZNF468, COX17, PRDM15, HID1, ZNF841, PDLIM7, ASPG, WDR7, C1orf159, CCDC154, CRCP, NDUFAF8, MED25, PERM1, IRF3, RPL18, SIGLEC14, C1QTNF1, RNF213, CFAP251, CMIP, GGH, TECR, TELO2, SLC6A2, ZDHHC21, TEN1, CCDC40, CDK3, SIGLEC16, SNAPC3, ACAP3, IFT140, MYO15B, ANKRD65, GATC, POP5, RFLNA

Column: 13099_2021_474_MOESM5_ESM.xlsx-G_Bacteroidetes_RNT-ens_gene_id; 13099_2021_474_MOESM5_ESM.xlsx-G_Bacteroidetes_RNT-mol_name
Caption: The integral fine mapping results are shown in Additional file **5**  Additional file 5: Table S5. Fine mapping results for gut microbiota in sigmoid colon
Genes (71): SPATA20, PRDM5, LYZ, SUSD1, YEATS4, MYCBPAP, UBA52, ELP3, ING5, GLB1L3, RAB3IP, NUP107, CCT6B, HDLBP, D2HGDH, ZNF93, DHRS11, NDUFA10, RASL10B, RNF144A, HAPLN4, FRS2, SGCA, PDE4C, GLB1L2, TCP11L1, MRPL27, PDE5A, MAU2, FARP2, COPE, BOK, HSDL2, PGPEP1, NOC3L, TCTN3, AQP12A, COL1A1, NME1, ANXA5, BORCS8, ANO7, EPN3, ZNF518A, CLUL1, SLFN11, ZNF506, SLFN5, IL12RB1, NME1-NME2, GPR35, RNF183, COLEC11, CCL23, PAX6, TSSK6, HELLS, CDC26, XYLT2, TMX3, HDAC4, SFRP1, ANKRD40, ABCC3, ANO5, GAL3ST2, CD59, ZNF682, ANK1, SAMD14, B3GAT1

Column: 13099_2021_474_MOESM5_ESM.xlsx-G_Barnesiella_RNT-ens_gene_id; 13099_2021_474_MOESM5_ESM.xlsx-G_Barnesiella_RNT-mol_name
Caption: The integral fine mapping results are shown in Additional file **5**  Additional file 5: Table S5. Fine mapping results for gut microbiota in sigmoid colon
Genes (19): GOLT1B, G6PC2, CEP43, ST8SIA1, GYS2, TTLL2, POLR1F, C2CD5, FLRT2, PYROXD1, EIF5AL1, ZCCHC24, SPC25, HDAC9, RAB22A, DLG5, RPS24, CERS6, AFDN

Column: 13099_2021_474_MOESM5_ESM.xlsx-G_Bifidobacterium_RNT-ens_gene_id
Caption: The integral fine mapping results are shown in Additional file **5**  Additional file 5: Table S5. Fine mapping results for gut microbiota in sigmoid colon
Genes (63): PXK, GDF5, CLBA1, NSUN6, CRHR2, ABCC4, CEP250, SMDT1, PRPF4, MMP24OS, WBP2NL, DNMT3B, BSPRY, CEP170B, SERHL2, RRP7A, AKNA, CYP2D6, NTAQ1, CSGALNACT1, CPNE1, SQLE, ASNS, GPR180, SNU13, ACOX2, MYH7B, DESI1, RNF183, TTLL12, DCT, ACO2, MEI1, MALRD1, JKAMP, CCNT2, WDR31, NAGA, CDC26, MAP1LC3A, GPR132, SIVA1, PCM1, PDHB, L3HYPDH, MCM6, EDEM2, ADSS1, NDUFA6, TTLL1, XPNPEP3, BTBD6, SLMAP, CPVL, TP53INP2, DLX5, BAIAP2L1, RUFY2, TOB2, RPP14, MRC1, ARFGAP3, ALAD

Column: 13099_2021_474_MOESM5_ESM.xlsx-G_Bifidobacterium_RNT-mol_name
Caption: The integral fine mapping results are shown in Additional file **5**  Additional file 5: Table S5. Fine mapping results for gut microbiota in sigmoid colon
Genes (64): MYH7B, RNF183, MMP24OS, SERHL2, PXK, NSUN6, CRHR2, ALAD, DLX5, SLMAP, CHN2, CYP2D6, L3HYPDH, CEP250, MEI1, SNU13, BSPRY, GPR180, ASNS, ACO2, MAP1LC3A, EDEM2, MALRD1, TOB2, RRP7A, RPP14, WBP2NL, CDC26, CEP170B, DNMT3B, PCM1, JKAMP, GDF5, NAGA, TTLL12, CPVL, SMDT1, BTBD6, RUFY2, NDUFA6, GPR132, TP53INP2, AKNA, SIVA1, SQLE, WDR31, DESI1, CPNE1, XPNPEP3, CCNT2, PDHB, ARFGAP3, MRC1, CSGALNACT1, BAIAP2L1, DCT, TTLL1, NTAQ1, CLBA1, ABCC4, PRPF4, MCM6, ACOX2, ADSS1

Column: 13099_2021_474_MOESM5_ESM.xlsx-G_Blautia_RNT-ens_gene_id; 13099_2021_474_MOESM5_ESM.xlsx-G_Blautia_RNT-mol_name
Caption: The integral fine mapping results are shown in Additional file **5**  Additional file 5: Table S5. Fine mapping results for gut microbiota in sigmoid colon
Genes (65): HOXA3, WDR7, PCDHB15, PCDHB16, PCDHB12, TRAPPC10, PFKL, AASDH, CSTB, SRD5A3, DCAF12, CYB5R2, HOXA4, TFAP2B, REST, NUDT2, RNF14, POLI, PDE9A, MRNIP, PCDHA10, KIF24, PCDHGC4, TMEM165, CFAP410, TRIM66, SPMIP6, DPY19L2, PCDHB8, PCDHB9, NFE2L3, EPHX2, NMU, STK33, TRIM7, U2AF1, NR3C1, GPR158, DRC8, TBC1D9B, PCDHB11, SLX9, GSTA1, AQP3, ICOSLG, GNS, LEMD3, NOA1, PCDHA7, TUB, ELP3, HOXA5, CANX, RASGRP3, HIBADH, LRRC3, CEP135, PTTG1IP, APTX, ZNF236, NOL6, BTNL8, COX20, AKT3, PAQR8

Column: 13099_2021_474_MOESM5_ESM.xlsx-G_Butyricicoccus_RNT-ens_gene_id; 13099_2021_474_MOESM5_ESM.xlsx-G_Butyricicoccus_RNT-mol_name
Caption: The integral fine mapping results are shown in Additional file **5**  Additional file 5: Table S5. Fine mapping results for gut microbiota in sigmoid colon
Genes (83): IRF6, TCF19, COLEC11, POLR1F, GPAT2, XXYLT1, FLRT2, IFI27L2, CD55, ZNF181, SLC5A11, TRUB1, CCHCR1, LAMA1, NPAS2, RFX8, C4A, SLC51A, PRKCB, LST1, MUC4, PSORS1C2, ZBTB32, MICA, EFEMP1, POU5F1, ZFP14, BAG6, ZKSCAN2, FAHD2B, VARS2, PROSER3, HLA-B, LIPT1, CASP7, MUC20, CIAO1, COX6B1, TBCB, SERPINA5, RNF149, PPP1R2, PROM2, PSORS1C1, CEP19, PDPN, MAP4K4, ZNF514, FIGNL1, SCGB2B2, LYG1, HLA-C, LMAN2L, HDAC9, ATRNL1, LY6G5B, GPR42, ZNF302, ATP6V1G2, ANKRD36B, ANK1, CAPNS1, SFRP1, TMEM44, KCNIP3, UNC50, FAM178B, LSR, ACTR1B, CD22, ANKRD36, NUCKS1, VWC2, CD46, CPE, U2AF1L4, C4BPB, GPANK1, DDR1, MAG, TSGA10, IFI27L1, MICB

Column: 13099_2021_474_MOESM5_ESM.xlsx-G_Butyrivibrio_RNT-ens_gene_id; 13099_2021_474_MOESM5_ESM.xlsx-G_Butyrivibrio_RNT-mol_name
Caption: The integral fine mapping results are shown in Additional file **5**  Additional file 5: Table S5. Fine mapping results for gut microbiota in sigmoid colon
Genes (122): VPS28, WDR97, MB21D2, EIF3J, KIFC2, SLC5A4, UPF3A, ZC3H3, MDGA1, SRGAP2C, TSLP, C8orf33, TJAP1, C9orf72, APIP, IFT27, PDPN, RPL8, PROZ, GSKIP, DUS3L, CPSF1, TNKS2, SLC25A41, RBL2, GPAA1, PCNX1, MROH6, PCID2, FOXRED2, HTR7, NUP107, AFG2B, RUNX2, LYZ, CATSPER2, CSRNP2, OTOGL, TRIM69, CLSTN2, CAT, GPIHBP1, ICE2, NUCKS1, RUMY2, TMEM232, LDHAL6B, TONSL, ZNF641, GINM1, COX14, OPRL1, RNF7, KANSL2, MAP3K9, PTPRQ, RAB3IP, LRP11, TOR3A, NKAIN4, ZNF623, TMEFF2, ATP8A1, GRTP1, TTC9, WARS2, ZFP41, LIME1, ZNF517, GPR146, CATSPERQ, WDR3, DRC2, FRS2, RGS19, NOVA1, RTEL1, CDC16, IFT74, SPATC1, ZNF34, MCF2L, TDRD5, STRC, DNAAF5, COMMD5, FAM20C, STAT4, ULBP1, TMEM33, CD59, PLEC, NAPRT, ALKBH7, VPS13A, PCMTD2, ACSS3, HUS1B, APOL4, FKBP11, PARP10, RAB22A, GSDMD, P3H2, CERS5, CD46, CD55, PDHX, YEATS4, C1QTNF6, GTF2F1, PHGDH, CNTN6, ATF1, C4BPB, EXOC2, ZNF707, OSTN, CAPS, DUOXA1, RALGPS2, MYO1E

Column: 13099_2021_474_MOESM5_ESM.xlsx-G_Clostridiales_RNT-ens_gene_id; 13099_2021_474_MOESM5_ESM.xlsx-G_Clostridiales_RNT-mol_name
Caption: The integral fine mapping results are shown in Additional file **5**  Additional file 5: Table S5. Fine mapping results for gut microbiota in sigmoid colon
Genes (37): SLC36A1, PREX1, TLR1, RSPO4, GM2A, BMP6, TDRD5, SIRPB1, FAT2, PDCD5, TTC38, TOR3A, MTNAP1, PLTP, RALGPS2, TMC2, ANKRD27, ZNF507, NSFL1C, ANXA6, C20orf96, EEF1E1, EPB41L3, PSMF1, HTR7, FMN2, ZNF334, TNKS2, FAM110A, MGST3, KLHL5, HID1, SKA3, TRIB3, PKDREJ, RIOK1, CERK

Column: 13099_2021_474_MOESM5_ESM.xlsx-G_Clostridium_IV_RNT-ens_gene_id; 13099_2021_474_MOESM5_ESM.xlsx-G_Clostridium_IV_RNT-mol_name
Caption: The integral fine mapping results are shown in Additional file **5**  Additional file 5: Table S5. Fine mapping results for gut microbiota in sigmoid colon
Genes (66): MANBAL, PGF, KNSTRN, ITGA6, CCDC32, GOLGA8R, ART5, ZFYVE1, BPI, PTGR2, ENTREP2, BBS2, DISP2, MROH8, MLH3, CAVIN3, ESRRB, ARHGEF37, RPS6KL1, TRIM3, ACOT1, CCDC102A, RAPGEF4, COQ6, CES1, UBQLNL, CHRFAM7A, SH3TC2, DOP1A, CDH19, SRP14, SMPD1, ZFYVE19, PAPLN, SLC6A2, OR52N4, BTF3, CNGA4, TLDC2, TPBG, NEK9, RRM1, DCAF4, GOLGA8H, RWDD2A, MAP1B, ACOT2, MCCC2, CARTPT, EIF2B2, ZNF195, BAHD1, IVD, TIMM10B, MT1A, EIF2AK4, SPINK5, ACOT4, SPINT1, UTP15, MTMR10, GOLGA8Q, ARHGEF28, LIN52, RMDN3, TNNI3K

Column: 13099_2021_474_MOESM5_ESM.xlsx-G_Clostridium_sensu_RNT-ens_gene_id
Caption: The integral fine mapping results are shown in Additional file **5**  Additional file 5: Table S5. Fine mapping results for gut microbiota in sigmoid colon
Genes (112): CASP4, VSIG8, NOTCH4, MTX3, DHDH, HLA-DMA, TMEM183A, COPA, NFASC, DKKL1, SNX11, LRRC46, RPL13A, TCN2, IZUMO1, OSBP2, SCRN2, PTOV1, CDK5RAP3, BAG6, BHMT, HOXB2, HOXB7, CROCC, MFAP2, HLA-B, HLA-DQA2, SIGLEC16, PNPO, TRAPPC12, BHMT2, SEC14L6, RHBDD3, TBKBP1, TOMM40L, PXDN, WDR11, PES1, SLC35E4, UBE2Z, NANOS1, TSTD1, CPT1C, TSKS, FCGRT, SKIC2, TULP2, CYP21A2, NBPF1, HLA-DRB1, SFI1, IRF3, ATP2B4, HSD17B14, HLA-DRB5, F11R, RNF144A, HLA-DQA1, DMGDH, MTMR3, TPO, TRPM4, RPL18, PBX2, HLA-DQB1, CARHSP1, RCC2, RPS11, CSNK2B, ALDH7A1, SDHC, PCP4L1, FMOD, ATF6B, TMEM33, GLT8D2, COLEC11, DKK1, NIPSNAP1, LIMK2, VANGL2, RASIP1, FIGN, FBN2, INPP5J, CHST11, THBS4, MICA, HLA-DQB2, MAMSTR, ALDH16A1, C4A, RWDD2A, DOP1A, ATP8A1, MED25, LY6G5B, C5orf63, MICB, LST1, NUP62, TPBG, SLC41A2, SLC27A6, TTLL6, PRR12, SELENOM, BRD2, NOPCHAP1, SFXN4, GPANK1, THOC5

Column: 13099_2021_474_MOESM5_ESM.xlsx-G_Clostridium_sensu_RNT-mol_name
Caption: The integral fine mapping results are shown in Additional file **5**  Additional file 5: Table S5. Fine mapping results for gut microbiota in sigmoid colon
Genes (113): BAG6, C5orf63, DHDH, DMGDH, NANOS1, TULP2, SCRN2, TRPM4, MTMR3, HLA-DQB2, THBS4, DKKL1, FCGR2C, DKK1, PES1, LIMK2, DOP1A, VANGL2, FIGN, HLA-DRB1, GLT8D2, THOC5, TSTD1, PCP4L1, ALDH7A1, MAMSTR, HLA-DQA1, RCC2, SFXN4, TTLL6, CARHSP1, MICB, HSD17B14, HLA-DMA, RPL13A, NBPF1, F11R, LRRC46, TCN2, CDK5RAP3, PXDN, WDR11, IRF3, SNX11, NIPSNAP1, CSNK2B, RWDD2A, LY6G5B, SLC35E4, NOTCH4, MTX3, TPO, PNPO, COLEC11, RPS11, PBX2, HLA-B, HLA-DRB5, RASIP1, COPA, TMEM183A, SLC41A2, SFI1, CHST11, BHMT2, VSIG8, C4A, HOXB7, MED25, INPP5J, FMOD, GPANK1, OSBP2, MICA, RHBDD3, ATF6B, CYP21A2, CASP4, NFASC, TOMM40L, ATP2B4, IZUMO1, MFAP2, BRD2, BHMT, NUP62, TRAPPC12, SKIC2, TMEM33, SDHC, SELENOM, RPL18, ALDH16A1, HOXB2, PRR12, PTOV1, ATP8A1, SEC14L6, HLA-DQB1, HLA-DQA2, LST1, TSKS, TBKBP1, FBN2, FCGRT, CROCC, CPT1C, RNF144A, SLC27A6, NOPCHAP1, SIGLEC16, TPBG, UBE2Z

Column: 13099_2021_474_MOESM5_ESM.xlsx-G_Clostridium_XlVa_RNT-ens_gene_id; 13099_2021_474_MOESM5_ESM.xlsx-G_Clostridium_XlVa_RNT-mol_name
Caption: The integral fine mapping results are shown in Additional file **5**  Additional file 5: Table S5. Fine mapping results for gut microbiota in sigmoid colon
Genes (46): TMEM216, GSTM5, GSTM3, SH3PXD2B, CMTR2, GATB, CLEC18A, MS4A14, MS4A7, DCLK2, PLEKHA1, EXOSC6, CD38, FAM111A, DTX4, WDR25, EML1, TMEM258, COG4, NCK2, UTP4, C7orf25, FADS1, FADS2, DRAM2, GPR26, HID1, TERF2, BNIP1, SF3B3, GNAI3, CD5, PDPR, AMIGO1, SLC16A4, ROM1, ECRG4, ARMS2, EFHB, UQCC3, ST6GAL2, GSTM1, STX3, BTBD16, CHST15, MTNAP1

Column: 13099_2021_474_MOESM5_ESM.xlsx-G_Clostridium_XVIII_RNT-ens_gene_id
Caption: The integral fine mapping results are shown in Additional file **5**  Additional file 5: Table S5. Fine mapping results for gut microbiota in sigmoid colon
Genes (59): AMIGO1, IQCH, MCF2L, GSTM3, GSTA1, GSTM5, CERCAM, MALRD1, PAQR8, MAP2K5, CELSR2, SKOR1, RUFY2, RPL12, FKBP7, GPSM2, PIK3C3, ACSM3, ACSM5, ACSM1, CRYM, MRC1, CISD1, AGPS, ERI2, BPI, ZNF79, ASB6, PSRC1, PIAS1, CRAT, PJVK, TRUB1, SLC25A24, PIP5KL1, FIGN, TLDC2, MANBAL, NAIF1, STAB2, SLC2A8, ENDOG, MROH8, NSUN6, SYPL2, GLT8D2, PCID2, ATRNL1, FPGS, TMEM167B, NT5DC3, PHYHD1, DCHS2, GNAI3, LDAF1, TAF13, GSTM1, TFAM, CASP7

Column: 13099_2021_474_MOESM5_ESM.xlsx-G_Clostridium_XVIII_RNT-mol_name
Caption: The integral fine mapping results are shown in Additional file **5**  Additional file 5: Table S5. Fine mapping results for gut microbiota in sigmoid colon
Genes (60): ACSM1, PCID2, STAB2, LDAF1, FKBP7, PIP5KL1, SYPL2, TFAM, GSTA1, CASP7, GSTM1, PJVK, AMIGO1, PSRC1, CERCAM, IQCH, GLT8D2, GSTM3, SLC25A24, CRYM, GPSM2, GSTM5, ZNF79, NSUN6, BPI, FPGS, CRAT, PIK3C3, ENDOG, PHYHD1, PAQR8, ERI2, SLC2A8, ACSM5, DCHS2, NAIF1, TRUB1, PIAS1, CELSR2, MRC1, ACSM3, NPIPB3, MALRD1, MROH8, SKOR1, MAP2K5, GNAI3, ATRNL1, TMEM167B, NT5DC3, TAF13, FIGN, RPL12, MCF2L, AGPS, ASB6, CISD1, TLDC2, MANBAL, RUFY2

Column: 13099_2021_474_MOESM5_ESM.xlsx-G_Collinsella_RNT-ens_gene_id; 13099_2021_474_MOESM5_ESM.xlsx-G_Collinsella_RNT-mol_name
Caption: The integral fine mapping results are shown in Additional file **5**  Additional file 5: Table S5. Fine mapping results for gut microbiota in sigmoid colon
Genes (83): NMRK1, SCUBE2, IFI27L2, SLC35D4, TMEM144, TCTN3, AMZ2, SUMF1, PGAM1, XPNPEP3, MFSD11, FBXO36, CDK3, ARHGEF15, MGST3, ACADVL, NAGA, CHRNB1, AMPD3, TRIM66, WBP2NL, ABCA5, RRP7A, GINM1, EIF5A, EVPL, PPID, CYP27C1, VAMP2, NEURL4, LOXL4, MEI1, ARL8B, TTF2, MXRA7, ELP5, SAT2, WDR3, POLR1F, DENND5A, RTP4, CYP2D6, SMDT1, TMEM41B, PRPSAP1, NPC1, ARMC1, NDUFA6, STK33, PGS1, ETFDH, BIN1, KRABD2, CASQ2, VXN, CTC1, MORN4, TNFSF12, SERHL2, TOB2, ACO2, ANKRD29, TRIM65, EFNB3, NDEL1, ZNF518A, SLC24A4, ULBP1, ERCC3, ADHFE1, MMS19, ST6GALNAC2, PTGFRN, RIN3, DESI1, GPR17, PYROXD2, ENTREP2, SNU13, LRP11, HDAC9, SEC14L1, TENT5C

Column: 13099_2021_474_MOESM5_ESM.xlsx-G_Coprobacter_RNT-ens_gene_id; 13099_2021_474_MOESM5_ESM.xlsx-G_Coprobacter_RNT-mol_name
Caption: The integral fine mapping results are shown in Additional file **5**  Additional file 5: Table S5. Fine mapping results for gut microbiota in sigmoid colon
Genes (59): HSD17B14, RNASEH2B, MED25, MT1A, LTA4H, PIEZO1, CARS2, RASIP1, PSMF1, TRPM4, CEP97, CES1, IZUMO1, CCDC102A, BIN1, ABI3BP, C20orf96, AMDHD1, FAM110A, RTP4, EBPL, FCGRT, ATRNL1, IRF3, SIGLEC16, SLC6A2, KLHDC4, RPS11, TSKS, DHDH, TRIB3, GPR17, PDZD8, RAB20, CDH15, BBS2, LSAMP, RSPO4, NUP62, TMCC3, ALDH16A1, TRUB1, RNF166, RPL13A, SNRPF, DKKL1, MAMSTR, SENP7, COL4A2, ERCC3, CYP27C1, RPL18, PTOV1, TULP2, PRR12, SLC18A2, CPT1C, SLC22A31, IMPG2

Column: 13099_2021_474_MOESM5_ESM.xlsx-G_Coprococcus_RNT-ens_gene_id; 13099_2021_474_MOESM5_ESM.xlsx-G_Coprococcus_RNT-mol_name
Caption: The integral fine mapping results are shown in Additional file **5**  Additional file 5: Table S5. Fine mapping results for gut microbiota in sigmoid colon
Genes (32): C1orf50, CHST15, SNX19, ZMYND12, GCSH, BTBD16, PKD1L2, HYI, TIE1, SNX7, MTHFSD, FOXC2, PLEKHA1, CMIP, ST3GAL3, ERMAP, ABCC4, GPR26, CENPN, DZIP1L, ARHGEF7, UGGT2, ARMS2, CLDN10, CCDC30, SVBP, MGST3, CRMP1, RAB20, TEX29, CARS2, RTP4

Column: 13099_2021_474_MOESM5_ESM.xlsx-G_Coriobacteriaceae_RNT-ens_gene_id
Caption: The integral fine mapping results are shown in Additional file **5**  Additional file 5: Table S5. Fine mapping results for gut microbiota in sigmoid colon
Genes (67): ZGRF1, TTLL9, ZNF337, EIF4G3, PCSK7, TFAM, WNT4, COX4I2, CDON, EFCAB7, MRO, WTAP, COMMD7, CCDC6, C9orf72, ELAC1, SIDT2, LPIN3, TMEM218, PHYHIPL, DEFB124, ABHD12, ME2, LUZP1, HEPACAM, ITGB3BP, LRIT3, CISD1, PICALM, KDM1A, DUSP15, SIK3, MAPK4, FAM241A, ADGRL2, IFT74, MYLK2, EI24, PYGB, TMEM33, HYLS1, CCDC81, APMAP, P3H2, MB21D2, FXYD2, EMILIN3, MRPL18, BICC1, ENTPD6, USP48, NBPF3, FOXRED1, GTF2H5, ATP8A1, DNMT3B, SLC5A4, MPZL3, LAMA1, SLC22A1, PUS3, OSTN, ROBO3, ALG6, SPA17, NINL, CHEK1

Column: 13099_2021_474_MOESM5_ESM.xlsx-G_Coriobacteriaceae_RNT-mol_name
Caption: The integral fine mapping results are shown in Additional file **5**  Additional file 5: Table S5. Fine mapping results for gut microbiota in sigmoid colon
Genes (68): CCDC6, PICALM, EIF4G3, LUZP1, PYGB, TTLL9, ATP8A1, LPIN3, PUS3, SOD2, EMILIN3, FAM241A, HEPACAM, CISD1, MPZL3, CDON, MRO, LRIT3, COMMD7, DNMT3B, NBPF3, CHEK1, LAMA1, MB21D2, OSTN, P3H2, MYLK2, ZNF337, CCDC81, ENTPD6, SLC22A1, BICC1, DEFB124, SPA17, ITGB3BP, ZGRF1, ALG6, TMEM33, MRPL18, EFCAB7, WTAP, GTF2H5, ELAC1, PCSK7, IFT74, EI24, HYLS1, TFAM, USP48, SLC5A4, FOXRED1, PHYHIPL, ROBO3, ABHD12, TMEM218, KDM1A, APMAP, FXYD2, ME2, DUSP15, WNT4, COX4I2, SIK3, SIDT2, MAPK4, NINL, C9orf72, ADGRL2

Column: 13099_2021_474_MOESM5_ESM.xlsx-G_Desulfovibrio_RNT-ens_gene_id
Caption: The integral fine mapping results are shown in Additional file **5**  Additional file 5: Table S5. Fine mapping results for gut microbiota in sigmoid colon
Genes (83): CEP85, MIER2, LUZP1, PES1, DHRS1, PCDH18, STX17, ATP8B3, BRD3OS, AK8, POLR2E, GPX4, RPS6KA1, NIPA1, MTFR1L, DHRS4L2, PLPP2, MCEE, SEC14L6, PITHD1, POLR1F, RHBDD3, BTBD2, TGM1, SDR39U1, THOC5, KHNYN, GTPBP8, TCN2, ING2, OSBP2, DDX31, SFI1, SURF1, AMH, WDR18, INVS, SLC35E4, SELENOM, DBH, DCTD, PLPPR1, CNKSR1, UBXN11, NOVA1, GNG12, CGGBP1, STX19, STPG1, FAM174C, RBM23, ADAMTS13, CYFIP1, SLC35A5, HAUS4, SURF6, CBLN3, TIMCC, SARDH, MTMR3, ABO, LSM7, NIPSNAP1, PNRC2, MAP3K6, STOX2, LPIN2, FAM110D, APC2, RAB22A, HDAC9, MAN1C1, CCDC80, RHD, PIGV, RIMS1, CAPRIN2, INPP5J, LIMK2, CRHR2, CPVL, PRADC1, B3GAT2

Column: 13099_2021_474_MOESM5_ESM.xlsx-G_Desulfovibrio_RNT-mol_name
Caption: The integral fine mapping results are shown in Additional file **5**  Additional file 5: Table S5. Fine mapping results for gut microbiota in sigmoid colon
Genes (84): DDX31, RHBDD3, LSM7, OSBP2, STOX2, GNG12, NIPA1, CBLN3, GTPBP8, MCEE, GPX4, AMH, MAN1C1, TCN2, ADAMTS13, PLPPR1, BRD3OS, PRADC1, CYFIP1, RAB22A, LPIN2, RPS6KA1, TIMCC, HDAC9, INPP5J, B3GAT2, SEC14L6, APC2, DCTD, NOVA1, DHRS4L2, SURF6, PNRC2, LUZP1, WDR18, SLC35E4, PCDH18, INVS, STX17, MIER2, DBH, MTMR3, MAP3K6, CHN2, PES1, SDR39U1, ATP8B3, PIGV, DHRS1, POLR2E, NIPSNAP1, CCDC80, ING2, THOC5, CGGBP1, SELENOM, FAM174C, RBM23, RIMS1, CAPRIN2, CPVL, TGM1, SARDH, STX19, PLPP2, LIMK2, UBXN11, STPG1, FAM110D, SFI1, MTFR1L, KHNYN, SURF1, HAUS4, POLR1F, BTBD2, CEP85, AK8, SLC35A5, PITHD1, RHD, CNKSR1, CRHR2, ABO

Column: 13099_2021_474_MOESM5_ESM.xlsx-G_Dialister_RNT-ens_gene_id; 13099_2021_474_MOESM5_ESM.xlsx-G_Dialister_RNT-mol_name
Caption: The integral fine mapping results are shown in Additional file **5**  Additional file 5: Table S5. Fine mapping results for gut microbiota in sigmoid colon
Genes (97): TTC21A, RALGPS2, PRPF39, CHAF1A, ENTPD3, AKT3, POLG, NOL3, KIAA1549, HYI, MEX3B, ELMO3, PEX11A, TMEM253, TSNAXIP1, SAMM50, TBC1D9B, DET1, TTLL12, ATP6V0B, RNF144A, ABHD2, MRNIP, COX20, RAPGEFL1, DYNLT5, GOLGA6L10, OGFOD3, ATP6V1E2, TOX4, ZNF619, RUFY1, SAXO2, FSCN2, CAPS, TOR3A, BEAN1, OSGEP, VXN, ARMC1, MIS18BP1, NFATC3, CX3CR1, HNRNPH1, LRRC45, TM6SF1, TIE1, ORMDL3, SMARCE1, NDUFAF8, PDE6G, ARNT2, FHOD1, EPCAM, GDPGP1, MCFD2, OPN3, DCXR, ARTN, SEMA4B, SIRT6, GSDMB, EFCAB6, C15orf40, SLC38A10, B3GNT9, IQGAP1, DRC8, ADHFE1, STPG4, PARP2, LONP1, SDCCAG8, GSDMA, ST3GAL3, MIER1, DUS3L, PCGF2, LASP1NB, ARL16, AP3S2, AP3B2, UBXN6, CCDC137, CANX, KRT24, TSPAN10, ZNF454, PRMT7, NPLOC4, GNG12, MED24, TTLL1, GOLGA6L9, RNF180, RPSA, STAP2

Column: 13099_2021_474_MOESM5_ESM.xlsx-G_Dorea_RNT-ens_gene_id; 13099_2021_474_MOESM5_ESM.xlsx-G_Dorea_RNT-mol_name
Caption: The integral fine mapping results are shown in Additional file **5**  Additional file 5: Table S5. Fine mapping results for gut microbiota in sigmoid colon
Genes (96): SAMD14, KLKB1, WRN, NAGPA, HOXD11, HOXD9, CENPV, CORO7, CFAP97, TRAPPC12, MGRN1, CDRT4, ZNF23, RSBN1L, TRPV2, FGL2, ANKRD40, NEFL, TNFRSF10A, IQCB1, NMRAL1, C1orf115, PGPEP1, SPATA20, UBA52, BIN3, CDH19, MTARC2, PDE4C, PXDN, KALRN, MAU2, TRMT44, PHLPP2, CMTR2, ADORA2B, CHN1, ZNF500, FAM149A, PTPN12, ZNF821, DHODH, G6PC2, EPN3, BORCS8, CYP4V2, LEPROTL1, ZNF93, IFT38, TUT7, CDK8, WDR27, HAPLN4, LOXL2, IL12RB1, NME1, MTMR6, STOX2, ABCC3, GTF2E2, TBC1D26, C16orf89, C6orf120, ITGB5, PAM16, TSSK6, WDR5B, POMZP3, LRRC75A, SGCA, CENPU, MYCBPAP, TTC19, SBSPON, ZNF506, NME1-NME2, ATP5MC3, COPE, UFSP2, SEMA3A, MRPL27, ZNF682, FAM120B, TPO, COLEC11, ERMARD, NLRC3, CDIP1, SEMA3D, CFAP96, ACOX3, CERS6, SPC25, XYLT2, COL1A1, SEPTIN12

Column: 13099_2021_474_MOESM5_ESM.xlsx-G_Eisenbergiella_RNT-ens_gene_id
Caption: The integral fine mapping results are shown in Additional file **5**  Additional file 5: Table S5. Fine mapping results for gut microbiota in sigmoid colon
Genes (171): SENP7, GYG1, PROCA1, STYXL1, NMB, B4GALT7, TMC2, SLC44A5, GALNT17, PCDHB11, EIF2AK1, BRME1, POM121, RAB24, NR3C1, KIAA1143, PCDHB9, WDR73, NICN1, VCPKMT, TSEN2, CCZ1, EEFSEC, TM6SF1, AMPH, ZDHHC3, KIF16B, IMPG2, CFAP91, PCDHA10, RNF14, GCK, CRIPTO, PCDHB16, TMED9, VWA8, SNTG2, POGLUT1, DMTN, SSC4D, CDC25A, HIGD2A, CCZ1B, COA1, POLM, SLC26A6, EEF1E1, ZNF333, TAMM41, NSFL1C, EFCAB5, KBTBD12, RAB29, RSPO4, FAM135B, CSGALNACT1, SIRPB1, POMZP3, SNX5, TYW3, FPGT, TIMMDC1, FYCO1, DNAH5, SLC6A1, TBL2, RABGGTB, CHST13, SLC25A15, C7orf25, UPK3B, ALPK3, FAM110A, ATG7, PDLIM7, CRLF3, BLMH, ANXA6, ZDHHC4, ZP3, RBM44, LAMTOR3, RGCC, PCDHB12, ABI3BP, UBE2F, ATAD5, SOS2, NELL2, DMAC2L, NCKIPSD, HIP1, PXDN, AKAP11, C20orf96, PM20D1, CCR2, CRYZ, IHO1, LIMD1, WDR6, NFASC, SCLY, CSPG5, MST1, L2HGDH, ACAD9, LYRM4, ZNF589, ESPNL, SLC36A1, FAM193B, GOLGA6L4, MALT1, POR, BMP6, TEFM, AGTR1, RHBDD2, DAGLB, AMT, NUDCD3, RPL36AL, PCSK2, PARP8, TPRA1, RGS14, SH3YL1, GM2A, CLEC3B, BLVRA, TPO, PCDHGC4, PCDHA7, VPS41, METTL27, ANGEL1, RIOK1, TNNI3K, PCDHB8, HS2ST1, FAT2, NME6, PMS2, CEP97, LARS2, TRIM73, ACADM, DBX2, PCDHB15, EEPD1, ODF2L, TECR, PRR7, TREX1, KIAA1191, MRI1, ESRRB, FAM153A, MSH4, ABTB1, GFRA2, CLIP2, COX17, C5orf22, TRIB3, PSMF1, USP42, NUCKS1, GPR156, MXD3

Column: 13099_2021_474_MOESM5_ESM.xlsx-G_Eisenbergiella_RNT-mol_name
Caption: The integral fine mapping results are shown in Additional file **5**  Additional file 5: Table S5. Fine mapping results for gut microbiota in sigmoid colon
Genes (172): GCK, PROCA1, POGLUT1, DMAC2L, NCKIPSD, EEPD1, TEFM, UBE2F, AKAP11, MRI1, KIAA1143, EEF1E1, FAM193B, TIMMDC1, METTL27, TMED9, PCSK2, CSGALNACT1, ZDHHC4, CLEC3B, RBM44, PSMF1, GPR156, RGCC, ATAD5, CCZ1, FAM135B, NUCKS1, TRIB3, CHST13, MXD3, BRME1, AMPH, IHO1, IMPG2, DNAH5, SLC25A15, RNF14, C5orf22, RGS14, FAM153A, ACADM, UPK3B, PCDHB15, ESPNL, CRIPTO, SOS2, PCDHA10, ABI3BP, NMB, TPRA1, ESRRB, WDR6, AMT, ODF2L, POLM, RSPO4, KIF16B, PXDN, PCDHA7, CFAP91, VWA8, NFASC, GOLGA6L4, DAGLB, PMS2, SH3YL1, CCR2, BMP6, USP42, VCPKMT, ATG7, TNNI3K, AGTR1, MALT1, TYW3, TMC2, NUDCD3, NR3C1, LARS2, LAMTOR3, TREX1, PCDHB9, RABGGTB, TBL2, TPO, POR, ALPK3, RPL36AL, SLC6A1, CRYZ, GFRA2, POMZP3, TM6SF1, TAMM41, EEFSEC, GALNT17, POM121, FAT2, MST1, ZDHHC3, EFCAB5, ACAD9, TRIM73, ABTB1, SLC44A5, CLIP2, SENP7, CCZ1B, ZP3, PDLIM7, COX17, SIRPB1, FYCO1, STYXL1, SNX5, NSFL1C, WDR73, HS2ST1, RAB24, COA1, FAM110A, FPGT, PRR7, PCDHB12, NELL2, TECR, PCDHB8, CRLF3, VPS41, PM20D1, ANXA6, SNTG2, EIF2AK1, ZNF589, RIOK1, PCDHGC4, SSC4D, RAB29, ANGEL1, BLMH, KBTBD12, SLC26A6, LIMD1, CSPG5, BLVRA, PCDHB16, MSH4, C20orf96, NME6, DBX2, PARP8, MYO18A, LYRM4, C7orf25, HIP1, RHBDD2, TSEN2, DMTN, SCLY, GYG1, B4GALT7, HIGD2A, CDC25A, ZNF333, SLC36A1, KIAA1191, GM2A, CEP97, NICN1, PCDHB11, L2HGDH

Column: 13099_2021_474_MOESM5_ESM.xlsx-G_Erysipelotrichaceae_RNT-ens_gene_id
Caption: The integral fine mapping results are shown in Additional file **5**  Additional file 5: Table S5. Fine mapping results for gut microbiota in sigmoid colon
Genes (43): ZNF577, MED19, LYN, SGCD, TMEM68, SDCBP, ZNF534, MTNAP1, SNX2, ZNF880, ADAM19, MGST3, JARID2, SIGLEC14, TDRD5, SMTNL1, TRIB2, POPDC3, NIPAL4, ZNF649, DTX4, DTNBP1, HID1, ZNF600, RALGPS2, GALNTL6, FMN2, ZNF468, PPIC, UBXN2B, PENK, ZNF175, ZNF83, ZNF528, ZNF841, P2RX3, TOR3A, AGA, WDR17, TUT7, SIGLEC12, TIMM10, AADAT

Column: 13099_2021_474_MOESM5_ESM.xlsx-G_Erysipelotrichaceae_RNT-mol_name
Caption: The integral fine mapping results are shown in Additional file **5**  Additional file 5: Table S5. Fine mapping results for gut microbiota in sigmoid colon
Genes (44): AGA, ADAM19, ZNF468, TMEM68, ZNF600, HID1, SNX2, RALGPS2, DTNBP1, SMTNL1, TUT7, GALNTL6, JARID2, MGST3, WDR17, SIGLEC14, LYN, UBXN2B, ZNF649, MTNAP1, TOR3A, TRIB2, FMN2, DTX4, POPDC3, P2RX3, ZNF534, TIMM10, PENK, ZNF880, NIPAL4, ZNF528, ZNF83, AADAT, ZNF175, TDRD5, PPIC, ZNF841, ZNF577, SGCD, MED19, SDCBP, SIGLEC5, SIGLEC12
